Paper: PMC9581405 (part 2 of 2)
Source: Rummagene, which extracts columns of genes from supplementary tables. Genes are given as human symbols even where the study used another organism, and not in the table's order.

Column: pone.0276294.s005.xlsx-Secreted-ID
Caption: transcript length and sequencing depth, a critical feature for accurate quantification of RNA abundance (**S1**)  Transcriptome and proteome data in TActivated.(XLSX)  Click here for additional data file
Genes (22): IL23A, CCL3, TNF, IL13, GNLY, CCL5, PRF1, CSF2, XCL2, IL2, CTSD, GZMB, CXCL8, GZMA, CSF1, PTGS2, CTSW, LIF, GZMM, IFNG, TGFB1, IL32

Column: pone.0276294.s005.xlsx-Secreted-Gene_stable_ID
Genes (20): XCL2, TNF, IL13, LIF, GNLY, GZMB, GZMA, IL2, CSF2, CSF1, CTSW, IL23A, TGFB1, PRF1, IL32, CTSD, PTGS2, GZMM, IFNG, CXCL8

Column: pone.0276294.s005.xlsx-CD-ID_Symbol
Genes (82): CD53, PTPRJ, CD28, CD38, EVI2B, SIRPG, CD2, TNFSF10, SELPLG, SEMA7A, CD4, ITGA4, TNFSF14, PTPRC, FASLG, DPP4, SLAMF7, CRTAM, LAMP2, CD99, CD47, CD44, CD226, TNFRSF1B, IL2RG, ENTPD1, FAS, SLAMF1, CD81, ITGB1, ICOS, CD3D, IGF2R, CD63, LAIR1, CD70, ATP1B3, CD8B, CD8A, BSG, CD40LG, CD37, CD27, CD59, CD3G, CD6, IL18R1, ITGAM, CXCR4, LAMP1, PECAM1, CD5, ITGA5, ITGA2, CD247, CD55, SPN, ADAM10, SLC7A5, CD84, CCR7, CXCR3, ITGAE, CD7, ITGB2, CD69, IL2RA, HMMR, CD48, LY75, ITGAL, CD58, LAG3, IL2RB, F11R, BST2, CD82, TFRC, ICAM1, ICAM3, CD3E, CD46

Column: pone.0276294.s005.xlsx-CD-Gene_stable_ID
Genes (81): CD7, CD81, LAIR1, SIRPG, CD63, F11R, HMMR, CD84, CD44, CXCR4, CD82, ENTPD1, CD247, CXCR3, SLC7A5, ADAM10, CD28, CD4, BSG, CD2, SLAMF1, CD48, CD38, TNFSF10, ITGA2, IL2RB, CD27, IL2RG, SPN, CD3E, BST2, SEMA7A, FASLG, CD99, LY75, CRTAM, LAMP2, TFRC, FAS, CD70, EVI2B, ITGB1, CD3G, CD53, TNFSF14, ITGAE, PECAM1, ITGAL, CD8A, CD46, ITGA5, CD55, ITGAM, ATP1B3, ITGA4, LAG3, CD47, CD5, SELPLG, SLAMF7, IGF2R, ICAM3, DPP4, CD37, PTPRJ, ITGB2, CD59, ICAM1, CD3D, ICOS, LAMP1, CD58, CD226, IL18R1, IL2RA, CD8B, CD6, CD40LG, CCR7, CD69, TNFRSF1B

Column: pone.0276294.s005.xlsx-TF-Gene
Genes (175): LRRFIP1, STAT4, MNT, MAZ, ZNF451, MEF2D, ETV6, TOX4, MAX, NONO, BACH2, ETS1, KMT2A, SMARCE1, ADNP, NCOA3, TCF7, SMARCC1, MTA1, ZC3H4, STAT3, MIER1, NFIL3, ZBTB11, POU2F1, KDM2A, NFKBID, MIDEAS, NR2C2, NFATC3, YBX1, SMAD3, ZNF66, HMGA1, DNAJC1, SSRP1, ZNFX1, DNAJC2, SMARCC2, BHLHE40, EGR2, FLI1, IRF8, NSD2, MBD1, HMGXB4, FOSL2, ZNF217, CUX1, ARID4A, ARID1A, MTA3, NFYC, PBRM1, RUNX3, SMAD4, CDC5L, CTCF, ZBTB35, IRF3, TBX21, SMAD2, NFYA, ARNT, NCOR1, ATRX, SP4, ARID3B, SMARCA5, MTA2, ATF7, FOXO1, KAT7, RXRB, TFDP1, POGZ, DMAP1, IRF4, FOSB, TONSL, ZC3H8, EGR1, NFKBIZ, STAT6, ZNF267, IRF2, ZNF800, NR4A3, LYAR, NR3C1, YY1, KAT8, RBPJ, ARID2, PURB, NCOR2, NR4A1, GABPA, GMEB1, ZBTB1, JUNB, ZFX, RFX5, REL, ZNF24, STAT2, TBP, HMG20A, ZBED2, ZFP91, IKZF1, ZNF22, STAT5B, FOXK1, CREB1, BCL11B, PSPC1, NRF1, ARID4B, TFAM, CXXC1, GATAD2B, JUN, ZBTB7A, UBTF, ELF1, NFKB2, ZEB1, NFKB1, NR4A2, VEZF1, PURA, EOMES, NCOA2, RELA, GATAD2A, USF2, KDM5C, STAT5A, TCF25, SP140, TFCP2, SP110, FOXP1, LRRFIP2, ZNF280C, AHR, SP1, PHF5A, ZNF148, ZNF512, RUNX1, LEF1, DNMT1, DNMT3A, SP100, BATF3, SFPQ, HSF1, NFATC1, NFATC2, IKZF3, AEBP2, STAT1, SP3, ZGPAT, ZNF384, MAFF, RFX1, SATB1, FOS, IRF9, THAP11, JUND, TSC22D4

Column: pone.0276294.s005.xlsx-RBPs-RBP_ID
Genes (1082): MRM3, DLG1, YTHDC2, ZC3H18, GLE1, RBM22, FAM120B, DCP1A, LSM6, DTD1, CASC3, NPM1, IFIT5, NCBP2, FCF1, TRPT1, MCAT, YBX1, MEPCE, DCD, LMO7, PSMA6, SUMO1, IARS2, CANX, RBM19, CNBP, ZMAT2, DARS2, TRMT10C, LLPH, EIF6, EIF3G, SRP19, METTL3, RCL1, U2AF2, FBL, ZC3H7A, BYSL, AIMP1, DIAPH1, SYMPK, INTS5, AIMP2, EXOSC10, IPO9, IDH2, EIF4E2, ZC3HAV1L, EIF2B2, LRPPRC, TRIM56, ISG20, CNDP2, PNO1, FASTKD1, SRBD1, ZC3H11A, ETF1, HP1BP3, WBP11, SUPT4H1, TES, CWF19L1, NOL6, YTHDF3, ANP32B, DDX46, POLR2L, CCDC124, DDX59, MARK2, TRIM25, ZNF598, NOP9, LRRC47, CDV3, SKIC8, DEK, N4BP1, RBMS1, SLX9, SON, ABCF1, ZC3HC1, CCNT1, COPB1, AAR2, RARS2, SAP18, NOC3L, NUFIP2, PDE12, ADD3, NAT10, FIP1L1, EIF3C, CPSF2, IREB2, MKRN2, MAK16, SRSF4, C1D, TST, POLR2E, CHERP, TBL3, TIA1, USO1, XPO1, SRSF6, BLMH, RNMT, DYNLL1, EIF4A1, STIM1, ZC3H14, ANXA2, EIF4A2, WRAP53, TRAP1, ASCC1, ZNFX1, NARS2, NOP16, MPHOSPH10, BRCA1, TBL2, WDR75, ACO1, SND1, USP36, CSRP1, RTCA, NKRF, NUCKS1, NUSAP1, RBM39, CCDC9, NARS1, H1-4, PPIH, TMEM214, DHX35, NOP14, PHAX, PAK1IP1, LDHB, CLASP2, CLP1, DDX23, RBM12, DRG2, CNOT11, NOL12, KHDRBS1, CFL1, PTRH2, SCAF8, DSP, APOBEC3F, PRKDC, NCBP1, XAB2, TIMM10, KAT8, PPIF, CCDC86, MPHOSPH6, CCDC47, HMGB2, FARSA, CMTR1, SMN2, PEBP1, RBMX, UTP3, IPO7, SYNCRIP, LDHA, RBM42, QRSL1, SRPK2, DDX10, NXF1, VCL, XRCC6, DDX56, CNOT3, MTPAP, TLE3, TLN1, THG1L, ALKBH5, AKAP17A, SUGP1, EIF4B, NME1, KIN, DYNC1I2, GOLGB1, HSPA9, APOBEC3C, RBM26, CAD, GNL3L, TFB2M, MOV10, FTSJ1, LARS1, EDC4, PPIG, RNF213, ISY1, SURF6, SSRP1, GDI2, EXOSC9, KPNB1, GFM2, SAP30BP, LONP1, LSM3, STRAP, INTS6, GRSF1, FASTKD2, UPF3B, SRP68, SPTBN1, ISG20L2, PRDX2, TECR, GFM1, MAZ, TMPO, LARS2, TNPO1, FLNA, POLDIP3, ELAVL1, SMG9, NSUN5, AGO2, SFPQ, PREB, FXR2, TRIM21, CSTF1, CORO1C, ADAR, CPSF7, CHTOP, SUPT5H, STRBP, GPKOW, MDH1, HSPE1, HSPB1, U2SURP, MFAP1, KNOP1, BTF3, PRP4K, CSTB, METAP1, PA2G4, CWC27, PCBP1, ESF1, SF3B2, THOC1, P4HB, SNW1, ACIN1, IQGAP1, PIN1, ZC3H4, PIN4, PRPF8, EIF1B, SMG8, CDC40, DDX24, NUTF2, PRPF19, PTCD1, DAZAP1, THOC7, CRIPT, IPO8, YWHAG, UTP20, EML4, RSRC2, NUCLEOLIN, ZC3H15, RIOK1, LTA4H, MORC2, SRRM1, PRPF18, YARS1, CSDE1, PRORP, BRD2, GTF2F1, TSLIG3A, QKI, RBM33, LSM14A, NUP42, ZC3H7B, WDR5, CENPF, UTP4, NOL11, FAM50A, POLR2A, PPP1R8, PRIM1, TRA2B, PPP1R12C, ABCE1, NGDN, HARS2, DKC1, EIF5A, PHF6, SRSF11, IFIH1, GLOD4, SRA1, ZCRB1, CHD1, REXO4, DDX55, NMT1, PABPC4, AARS2, PHB1, PPID, DDX19B, MAT2A, SNIP1, USP10, SAMHD1, UTP23, TARDBP, DST, STAU2, EIF2B5, VARS2, G3BP2, NOB1, ILF2, PDLIM5, SEC23IP, INTS12, UTP14A, DNM1L, CNOT8, ANXA11, SPEN, DDX1, TMSB4X, MYO5A, SCAF11, SLTM, TAGLN2, CCT7, EDC3, HADHB, DNAJC1, POLR2D, CLTB, TRNT1, RAN, CCAR1, ZC3H13, NSRP1, MRM1, RUVBL1, SRP14, EPRS1, ARHGEF2, ABCF2, TARS1, CDC42, TMA16, EIF4G3, GRWD1, ABT1, UTP18, LSM2, EZR, KARS1, TTF2, SFSWAP, XPO4, CLK1, EIF2S3, SEC61B, CDC5L, PDCD6IP, PUM2, WDR36, PTBP1, GTF2I, NSUN4, THUMPD1, PARS2, DDX5, MGME1, EDF1, HDLBP, TSFM, NASP, RBMX2, FASTKD4, ACAT1, STAU1, PPAN, YTHDF2, EEF1B2, EEF1D, TCERG1, CWC22, SLC4A1AP, CORO1A, ZCCHC9, DUS3L, UBAP2L, GOT2, BOP1, DDX52, API5, SNUPN, GPATCH8, SART3, RBM5, EARS2, NOL10, ARHGDIB, DDX27, RBBP6, ZRANB2, DHX38, SUPT16H, TUFM, HSP90AB1, DDX17, PRRC2C, PAPOLA, CPSF1, IPO4, ZFC3H1, SUPV3L1, THOC6, DDX50, CISD1, SEC62, SETX, GNL1, KIF5B, SF1, RARS1, RBBP4, HSP90AA1, AATF, STIP1, PURA, WDR1, YLPM1, SRSF9, SART1, RBM15, PLRG1, CHD8, OAS2, NIP7, DHX16, APOBEC3G, ALDOC, PDCD4, CNOT10, AKAP8, ATXN2, CSTF2, H1-2, THUMPD3, PRKRA, SRPRB, ZNF638, DUS1L, CHCHD3, EIF5, PSMA1, SMAD2, DHX29, AHNAK, FARSB, FUBP3, LMNA, IMPDH1, POLR1E, LRRC59, EIF3L, DAP3, EFTUD2, PFN1, PUS7, SKIC2, WDR12, PRPF38B, WARS1, LYAR, EIF3E, FAM120A, GTPBP10, DDX3Y, NOC4L, MCM3, PUM3, TOE1, H1-0, NOC2L, DCPS, EEFSEC, SF3B4, ATXN2L, CDK9, CHD3, PSMD9, ASCC3, ZNF326, SSBP1, AHCY, SMG7, CWC15, CPSF3, LSG1, RBM25, MKI67, AARS1, DARS1, DLD, RAB1B, CDC37, SRSF5, TAF9, HSP90B1, KRI1, HSPA4, UBE2M, PIH1D1, CLK3, CSTF2T, GRB2, EEF1E1, MACROH2A2, UTP6, VARS1, AKAP8L, PRPF39, DDX19A, PPIB, KIF13B, DDX39B, PRPF40A, SF3A3, KRR1, TFAM, HELZ, CCT3, SERBP1, TARS2, ALDH6A1, NELFE, NPM3, SRSF1, TCP1, TRIM28, EIF3J, EIF2D, DDX41, UBA1, BZW1, CNOT2, EXOSC4, FARS2, PDAP1, THOC5, THOC2, DNAJA1, UPF2, EXOSC3, SPATS2L, WDR46, EIF1, HELZ2, POLR2J, POLR1G, SRRT, GPATCH4, INTS10, XPO7, HMGB1, ENO1, EXOSC6, BZW2, CD2BP2, SF3A1, EIF2S2, PGK1, EIF4G2, NEMF, TRIP12, MTHFD1, HARS1, PAIP1, RBM12B, AUH, TESC, SAFB2, CKAP4, SARS2, SREK1, TEX10, INTS4, TSLIG3B, TNRC6B, TOP2A, LSM8, GSPT1, DRG1, CELF2, HINT3, SYNE1, EIF4E, EZH2, EIF3K, CEBPZ, EIF4H, MTDH, FASTKD5, DDX60, NCBP3, FXR1, UBE2O, IDH1, TNPO3, WDR43, SPTAN1, SCAF4, GTPBP4, PURB, SSU72, SRP54, TFIP11, CUL4B, FUBP1, GAPDH, FASN, DDX54, AQR, RIOK2, HSPD1, RNGTT, DDX42, RBM34, PRPF6, DNAJC21, MBNL1, NOP2, UNK, HSPA8, EIF4G1, POLR2G, PKM, IFI16, PATL1, PDIA4, SF3B1, PSIP1, PDCD11, GEMIN5, GEMIN4, MYH9, STOML2, INTS9, EIF3D, IPO5, PRPF3, RBM7, SUB1, NOL9, ALYREF, HCLS1, TIAL1, SMAD3, IMPDH2, SLBP, TPR, DHX30, DBR1, ZNF346, TFB1M, FKBP3, SRSF2, TUBB, H2BC14, TPI1, TOM1, KTN1, GATM, SMAD4, NACA, SLK, HEXIM1, NUP35, CSNK1D, GNL2, NOM1, POLR2B, NDC1, ETFA, METTL14, SCYL2, METTL1, EIF2B1, CNOT1, ALDOA, PPWD1, DDX39A, TNPO2, UBAP2, CARS2, TXN, SMNDC1, RBM10, LRRFIP2, CRYZ, NOL7, PUS1, PABPC1, TRMT1L, HSPA5, WDR3, CSE1L, SCAMP3, SRSF3, NXT1, YTHDC1, TRMT112, MAP4, NDRG1, PPIL4, SPAG9, TKT, DCP1B, CIRBP, CCDC137, SUPT6H, RNF113A, SRFBP1, STMN1, DDX21, JAKMIP1, PPP1R10, SCAF1, AARSD1, DDX51, AK2, NTPCR, LSM1, FLNB, MTIF2, REPIN1, PRDX1, CPSF6, XRCC5, THOC3, PFDN2, LSM5, DDX49, RPA1, PRMT1, GPS1, BAZ2A, C1QBP, NUP153, IFIT3, DHX15, FUS, SLU7, RPUSD2, PRRC2A, FRG1, ENSA, INTS1, USP39, REXO2, RBM38, UFL1, HBS1L, IARS1, DIMT1, LSM14B, PTGES3, RANBP10, DDX3X, HERC5, SUZ12, FTO, EIF3B, YWHAH, EIF3I, HDGF, TUBA1B, H1-10, HSPA6, TSN, CLUH, INTS7, RBM28, SMG1, CARM1, RCC2, NUDT16L1, EIF2B4, CPSF4, ST13, THRAP3, EBNA1BP2, FTSJ3, PRDX6, NRBP1, RUVBL2, DHX37, RBM6, ARCN1, CCAR2, TRA2A, DYNC1H1, MCTS1, SMARCC2, PINX1, CCT4, LCP1, RBM4, PABPN1, CCT2, KHSRP, SAFB, NOL8, ZGPAT, COA6, CELF1, TTF1, KPNA2, BCLAF1, PPIA, GTPBP1, EIF2AK2, TMCO1, U2AF1, PPIE, SRSF7, NOLC1, CC2D1A, FYTTD1, POLR2I, PCF11, NCOR2, CARS1, SUGP2, DDX47, DHX8, CNOT7, TAF15, AGO1, AGFG1, POLRMT, RBM3, TRMT2A, MECP2, LRRFIP1, INTS8, POLR2H, SRSF10, DHRS4, CHD2, EIF2S1, MIF4GD, WDR4, EEF2, PACS1, GIGYF2, DHX33, DNMT1, IPO11, ITGB1, CNN3, EEF1G, PUF60, MANF, NONO, CLASRP, PHF5A, RBM45, EIF4A3, RBM15B, H1-5, PDIA3, BUD13, TXNL4A, DENR, ANKHD1, NIFK, VIM, LSM7, PRRC2B, EIF5B, RBM14, METTL16, RTF1, EXOSC2, XPOT, UTP11, SLIRP, MYBBP1A, EXOSC5, PPIL3, ZC3HAV1, LUC7L3, SRP72, EMG1, ZNF622, AGO3, UPF1, MDH2, RBM27, HTATSF1, SRP9, CARHSP1, NAA15, DYNC1LI1, SF3B3, YARS2, RIGI, GNL3, INTS3, DNTTIP2, EWSR1, EXOSC7, PRPF4, RACK1, YWHAE, ZC3H8, GPATCH1, EIF3A, SF3B5, MYEF2, EIF1AX, RBM8A, CNOT6L, SSB, TRMT1, AP3D1, TYW1, IQGAP2, SRPK1, CAPRIN1, VCP, WBP4, PRPF31, PHGDH, EXOSC1, TDRD3, WNK1, RDX, LUC7L2, EIF2B3, TOP1, MVP, MACROH2A1, DHX36, DDX31, LAP3, NAA50, YWHAQ, UTP15, PNN, TCEA1, PRPF38A, PTCD3, PHRF1, EED, EIF1AD, DUSP11, EIF1AY, UBR4, CNP, DCAF13, RTCB, HEATR1, CRNKL1, TOP2B, ISG15, HSD17B10, LPP, DDX18, DDX6, OAS1, RANBP2, EIF3M, SRRM2, OAS3, MARS2, PCNP, UBTF, IFIT1, CSTF3, ILF3, TSNAX, XPO6, ZCCHC8, SF3A2, XPO5, RNPS1, LSM12, DNAJC17, LSM4, SQSTM1, EIF2A, UBE2L3, PARK7, CHD4, EIF3H, HMGB3, MSI2, DHX9, RBMXL1, ZFP36L1, EFHD2, LIN7C, PSPC1, DDX20, ZFR, NUDT21, CYB5A, RBM17, CCDC59, HADH, TRMT6, MAGOHB, NSUN2, G3BP1, PQBP1, SETD1A, EXOSC8, MSN, SDAD1, TUBA4A, UBQLN1, AKAP1, PSMC2, EEF1A1, OASL, EIF4ENIF1, PWP2, PAK2, INTS2, PPP1R12A, CALR, TRMT61A, TRMT11, DIP2B, LUC7L, LASP1

Column: pone.0276294.s005.xlsx-ribo_proteins-Gene
Genes (157): MRPL33, RSL1D1, MRPL3, RPL26L1, RPS27A, RPL11, MRPL38, RPS3A, RPS24, RPL27, MRPS14, MRPL15, RPL38, RPL18, MRPL16, RPS26, MRPL37, MRPS30, RPL28, MRPL18, RPLP0, MRPS25, MRPL46, MRPS34, MRPS26, MRPL41, MRPL17, RPS6, RPS23, RPL23A, RPS12, RPS20, RPS25, MRPS23, RPL23, RPL31, MRPS5, MRPL22, RPS9, RPL17, RPL35A, MRPS2, MRPL32, CHCHD1, RPS8, MRPS15, RPS29, RPS7, MRPS28, RPL13A, MRPS27, RPS2, RPL4, RPLP1, RPL34, RPS16, RPS3, MRPS18A, MRPL10, MRPS24, MRPL4, SNU13, MRPL9, RPL14, RSL24D1, MRPS9, RPS15A, RPS27L, MRPL39, MRPL48, RPS14, RPL10, MRPS7, MRPL58, RPS17, RPS28, MRPL2, RPL21, RPS4Y1, MRPL24, RPL7, MRPL14, MRPL49, RPS19, RPS4X, MRPS18C, MRPL27, GADD45GIP1, RPL6, RPL27A, MRPL44, RPL30, RPS5, RPL18A, RPL35, MRPL13, MRPS22, RACK1, RPL36AL, RPL32, MRPL11, MRPL34, RPL19, RPSA, MRPS11, MRPL1, RPS13, RPL12, MRPL55, MRPS18B, RPL22, MRPS31, MRPS17, RPL36A, RPLP2, MRPL50, MRPL28, MRPS6, RPL24, MRTO4, RPS15, RPL7A, MRPL20, RPL8, RPL15, MRPS10, RPL26, NSA2, RPL37A, MRPS35, RPS18, MRPL19, MRPL47, MRPL40, MRPL23, PTCD3, MRPL43, RPL3, RPS21, DAP3, RPL5, RPS11, MRPL30, IMP3, RPL10A, RPL7L1, MRPL53, RPS10, RPL13, NHP2, RPL36, MRPL21, MRPL35, RPL22L1, RPL29, RPS27, MRPS16

Column: pone.0276294.s005.xlsx-TCA-Gene
Genes (25): PDHB, SDHA, IDH3G, SUCLA2, MDH1, IDH1, OGDH, ACO2, MDH2, SUCLG1, ACO1, IDH3A, PDHA1, CS, FH, SDHC, IDH3B, DLAT, PCK2, SUCLG2, IDH2, ACLY, DLD, DLST, SDHB
